Paper: PMC13778632
Gene lists read by software from the paper's tables and supplementary files (Rummagene). Names were converted to human gene symbols, whatever the organism studied; row order is not kept.

Column: v1.xml-TABLE_1-Gene
Genes (7): ATM, BARD1, BRCA1, BRCA2, MSH6, PMS2, TP53
